Paper: PMC12399649
Gene lists read by software from the paper's tables and supplementary files (Rummagene). Names were converted to human gene symbols, whatever the organism studied; row order is not kept.

Column: DataSheet1.pdf-3-S18
Genes (6): RPS21, RPS20, RPS24, RPS19, RPS23, RPS18
